Paper: PMC5551543
Gene lists read by software from the paper's tables and supplementary files (Rummagene). Names were converted to human gene symbols, whatever the organism studied; row order is not kept.

Column: OMCL2017-4386947.nxml--Transcript
Caption: appropriate annealing temperatures, and PCR product lengths for the determined transcripts are listed in **Table 1**  Primers, appropriate annealing temperatures, and PCR product lengthsDUSP1DUSP5DUSP6FGF5GDF15NANOGOCT4PGK1PP2ATBPTNAPVEGFZFP42β-actin
Genes (13): TBP, VEGFA, PGK1, POU5F1, DUSP1, GDF15, PTPA, DUSP5, DUSP6, ALPL, NANOG, ZFP42, FGF5
